Paper: PMC12289921 (part 6 of 13)
Source: Rummagene, which extracts columns of genes from supplementary tables. Genes are given as human symbols even where the study used another organism, and not in the table's order.

Column: 41467_2025_62099_MOESM4_ESM.xlsx-Pomalidomide_5uM-Gene_Symbol
Genes (1014): CALU EIF4G2 DNAJA3 EXOSC8 IDH3A NMT1 DDX23 HMGCS1 FUBP1 RPS10 PTMA PPP1CB RPIA VDAC1 RRM1 JUP TUBGCP2 ACSL3 RPS11 EIF2A HNRNPC HNRNPAB ANP32B USP7 STRAP SLIRP H1-10 RCN1 DERPC MRPS7 SMC4 CALR KPNA2 NDUFA6 EEF1A2 ACIN1 FAM120A RPS4Y1 COPG1 RNPS1 SNRNP200 BUB3 PSMA6 RO60 XPO1 RPL28 ATIC SRPK1 ARHGDIB NRDC C8orf33 PPM1B AKR1B1 TPM4 CAP1 TKT CPSF3 NDUFAF2 NOP56 POLR2E PA2G4 CLPX PKM DCTN2 MSI2 ADAR SNRPB CPNE1 CS P4HB RPS23 RPL35A CNOT9 LDHB PABPC1 DDX1 SRP14 ARPC2 WIZ NAP1L4 PRPS2 DCXR HDGFL2 EZR GMPS EXOSC10 SETSIP ANXA1 MTREX NARS1 EIF4E2 PSMD9 CAPRIN1 SUPT16H RHOA LARS1 RPS6 GNAI3 DDX24 MKI67 RPL12 MYH10 HNRNPCL3 RANGAP1 EWSR1 H2AX PRDX4 SND1 CALM2 SNRPA SMARCC2 H1-3 WDR1 RBM28 TUBB2A CFAP20 U2AF2 SRP72 PHF5A NOP10 RBM14 RPL21 HSPA9 WDR48 EIF6 HAT1 AGPS WDR74 THRAP3 GTF2I SSRP1 MCM5 HCLS1 EIF3H RPS16 HSP90AA1 PSMB2 EMG1 CDC45 LRRFIP2 NUSAP1 MRPL14 DDX47 RBM15 MDH1 FARSA BCLAF1 PIN4 HNRNPA3 AIP RACK1 RNF2 PSMD4 SRPRB RPS9 HNRNPA2B1 SART1 EIF2S1 SCCPDH ELAVL1 CDKN2AIP PGAM1 TFRC SEPTIN6 FEN1 PSMA2 HNRNPF NUP37 LEF1 RPL15 CTSD H2AZ2 COXFA4 MCM7 COPE MTHFD2 ARPC1B HTATSF1 MACROH2A1 RPL7 ASS1 NASP KRR1 FBL KDM1A MAPK1 WBP11 DUT FMC1 NAA50 TRA2B NDUFS3 PDIA3 EIF3E RPL18 PRPF8 EIF5A HNRNPA0 PDLIM5 YWHAE SLC25A4 EXOSC2 RPL4 SLC25A6 RTF2 LMNB1 ENO1 NTPCR MCRIP1 TALDO1 RAN SMC2 CSNK2A3 PPP2R2A CTBP1 DSP RDX CSE1L ZAP70 OLA1 RALY PFKM NUDT21 SYNJ2 ARHGDIA RPL3 EEF1B2 STRBP CASP14 ACTR3 SMARCE1 ARGLU1 RPL32 MRPL58 ELOC RAB7A ARPC3 EIF3B RPS28 DKC1 SRP68 USP5 CLPB ARHGEF2 RPL10A PLEKHA2 EPRS1 GALK1 ERP44 MYL6B PSMG1 MYH14 ILF2 NPM1 PPIH MAP4 LLPH PSMD6 PTBP1 PABPN1 SNRPA1 THEMIS GANAB SH3BGRL TUFM SPTAN1 HNRNPL SDHB VBP1 RUNX1 PSMC5 RPL37A STOML2 NUP153 PDS5B KARS1 EIF5B EIF2B1 CACYBP GSK3B GRAP2 MTA2 SLX9 CHCHD3 TUBG1 PHB2 TOP1 HNRNPD FYB1 TIMM50 TRMT112 GPI APOL2 POLD3 EIF4A1 CPSF7 XRN2 FKBP5 SMNDC1 RBM8A YWHAZ CSDE1 RPL13 MYCBP NONO HSPE1 CHD4 TARS1 ENSA EIF3I CUTC TBL1XR1 SMC1A RFC2 YARS1 ABCF2 STAT3 POLD1 DNAJB6 PPIB ARPC4 MRGBP CPNE3 EIF4H YBX3 RPL8 SDHA API5 BAG2 SLC25A5 FKBP4 DHCR24 PSMC1 RBMXL2 DDX41 ZFP91 STAU1 MRPS12 HADHA RPS19 IDH2 RPS15A C1QBP PSMB1 SERBP1 NIPSNAP1 TUBB ECHDC1 RBMX FKBP3 SNW1 PSMD7 RPL31 NUMA1 TPM1 XRCC6 PNP PABPC4 RAP1B GART HSPA14 ADA DDX3X FLNB PPM1G LCP1 CAPN1 MCM3 RBBP4 MSN LCK UPF1 COPS4 GSPT1 SEH1L MCMBP BUD31 MRPL11 DDX5 SRM RPS27L HNRNPM RPL11 GRB2 STK39 RARS1 CCT3 H2BC4 FUBP3 HSPA1L EHMT1 IKZF3 PHB1 COPB1 G3BP1 MAGOH EIF4A3 GLYR1 PSMD2 PYM1 RAP1GDS1 PSMA4 SYNCRIP HSPA1A PBDC1 ALYREF ATP5PO NUCLEOLIN GSTP1 CSTA U2AF1 VAV1 RPL19 EML4 SF3A1 STMN1 ZFR SRSF1 MTHFD1L FUS PHF6 RPS15 PARK7 RPS3A H1-5 DEK SNU13 DNAJB11 COX6C EXOSC4 GAR1 MTHFD1 HK2 VARS1 POLR2C MAT2A IKZF1 CCDC124 RBM39 CHAF1B RPS21 ERGIC1 RUVBL1 NXF1 KIF2A RPS7 PSME2 NDUFV3 TCP1 EXOSC7 RCC2 CCT8 PRPF3 VIM ACAD9 GATAD2A TFAM RBM10 SF1 TSLIG3B GRWD1 HELLS MSH6 PFN1 PCMT1 IPO7 HDGF NDUFV1 RUVBL2 EXOSC9 RTF1 CORO1A EDF1 RPP30 MCM6 CBX3 ACTG1 HNRNPK PPP2R1A EBNA1BP2 GGCT WAS ELOB RBM34 CTPS1 SLC3A2 DECR1 ILF3 CAPZA1 MRPL16 APEX1 PPT1 EXOSC6 DDX39B WDR77 RPS14 VDAC2 CCAR2 PSMA1 PGK1 RPS26 NUP50 PAM16 RANBP1 PRRC2C SAP18 PDAP1 RPS18 PELO IK SEPTIN2 PCBP1 NDUFA9 SH2D1A LDHA DAZAP1 PDHB AARS1 ACTR2 TRIR EEF1G IFI16 HNRNPA1 CCDC86 SF3A2 PSMA3 PNN POLDIP3 UHRF1 FABP5 SF3B1 GOT2 HMGB3 PSMD8 C11orf98 HRNR ABCF1 RPS20 ZNF22 POLR2B FDFT1 RAE1 SEC13 SUCLG1 EXOSC5 LMNB2 CHLSN USP39 HDAC1 NUDC HMGN5 HSP90B1 RPS12 PRPF19 RFC5 CD2AP EEF2 HSP90AB1 YWHAB ZRANB2 BANF1 MRPS23 DDX50 MRPL30 HPRT1 RRP9 TUBA1C CDV3 LIG3 UBXN1 KHSRP GTF2B CCT7 RAB11A RPLP2 HNRNPA1L2 CTNNBL1 MAPRE1 DYNC1I2 VPS35 TARDBP PDIA4 CDK1 TRIP13 SSB PBK POTEE MORF4L2 CSNK2B TUBA1A LSM8 RPL27 RPS8 EEF1E1 SAE1 UBA2 PLRG1 KPNB1 DHX15 CBFB SLBP EIF4E PCLAF TUBB4A UBAP2L PDS5A NUP93 MBNL1 EED MYH9 RB1 DHX9 NOP14 SKP1 TCEA1 NUB1 CCT4 FMNL1 SF3B4 DYNC1H1 EFTUD2 HSDL2 MATR3 RPS5 HNRNPDL YBX1 ZNF207 RPL38 RPL30 RPS17 AHCY HDAC2 NPM3 MYL6 SRSF9 NOL7 RPL24 MDH2 VPS4A DSC1 RBBP7 FASN MORF4L1 AIFM1 CHTOP PWP1 MRPS35 TUBA3C DSG1 RPL35 CCT2 SNRPD1 HADHB RBM3 PEBP1 UBA1 SF3B2 ARCN1 RPL18A DBN1 SPTBN1 EIF4G1 CAD WIPF1 TMPO RBM17 PRPH SHMT2 HNRNPU HSPH1 SRSF7 LRPPRC ACTL6A MAX THOC3 RPL13A FLG2 PCBP2 ENY2 DLST ARPC5 SRP9 ANXA5 DNAJA1 PRPF6 SKIC8 DDX39A EIF4B HSPA8 TOMM34 PSMC3 ATP5F1A RPS4X RPL6 TCOF1 CIRBP GARS1 CDC37 FBLL1 RPL36A NDUFA10 KIF5B LRRC59 SET NAT10 RPA1 NSF SF3B3 MED20 EVL IGBP1 SRRM1 NSMCE3 ACTR1A TPD52L2 SMARCA5 NME1 HMGB2 PDHA1 MYL4 NOLC1 PARP1 PCNA PUF60 HSPA6 MAP7D3 TMOD3 EIF3G RPS24 TAF15 PAK2 HCFC1 CFL1 CDC5L DNAJC7 PFDN6 CAPZA2 SUB1 RTCB NOP58 PGAM5 HNRNPUL1 RPL36 NDUFS6 ECH1 DNAJC10 CTBP2 MRTO4 PPP2CB DHX33 H3-7 PSMC2 NOP16 TIMM44 RPL27A TCERG1 EIF3D RAVER1 TRIM28 GNAI2 RPS2 RPL9 PGD RBM4 PRMT5 DARS1 PSMD12 PSMD3 PPP1CA AHSA1 DPYSL2 MRPS26 SRP54 RPL10 RRP1B PRKCSH GAPDH DIMT1 HSPBP1 CAND1 HNRNPH1 EIF5 COPS3 SF3B6 ABCE1 CDK6 RCC1 RPS13 SRRM2 PSMA7 PSME3 TPI1 DDX6 G6PD MTDH PDIA6 NDUFAF3 SLC25A3 VCP RPL7A MYB UCK2 RFC3 SRRT ALDOA PFDN2 TCF7 MAD2L1 WDR5 YTHDF2 LARP4 VAT1 SNRPB2 SNRPD2 BZW1 AASDHPPT MCM2 PFKP MARS1 CDC42 DDB1 PSMC4 TUBB1 CDC73 TPM3 GDI2 COPA PRDX3 GLUD2 NACA MSH2 HSPD1 CDK5 HYOU1 PSMB7 TSLIG2 DDX21 SIVA1 EXOSC1 RPLP0 PPA1 DDX52 CNP SRSF3 CAPZB XPO5 SERF2 ACSL4 RSL1D1 ADSL CSTB SEPTIN9 PHGDH WTAP NDUFS1 KNOP1 RPS25 YWHAG CAT ARF4 SRSF6 NIFK CNBP ATP5F1C NUP98 SLTM RPS4Y2 PSIP1 HSPA5 GFPT1 PSME1 EEF1D EIF2S3 IARS1 DNAJB1 ERH HNRNPR RPL5 CANX DRG1 SEPTIN7 GNB1L PSMA5 FRG1 PPIL1 SMU1 RPL14 CRBN JPT1 CCT5 COPG2 DTWD1 PAFAH1B1 VRK1 NUBP2 PRMT1 YWHAQ N4BP2 SFPQ SUCLA2 ME2 SNRNP40 DDX17 KHDRBS1 ANP32A GFM1 PDCD2 HMGA1 LRRC47 DENR POTEJ PRPS1 PINX1 HSPA4 RFC4 PRDX6 IGF2BP3 NUP155 FARSB METAP1 CLTC COX4I1 CCT6A SNRPD3 MRPS28 ATP5F1B LSM12 DNAJC8 ANXA6 RPL26 RPL23 PAICS RPF2 WDR82 COPB2 IQGAP1 RPS3 ACLY HSD17B4 DLD PNPT1 PSMC6 MYO1G PRPF4 NSUN2 UMPS TPX2 IDH3B TMX1 CPSF1 BYSL SARS1 DNAJC9 SMC3 HADH DDA1 LASP1 RPSA RBM22 G3BP2 RPL17 PSMD11 MCTS1 XRCC5 MCM4 RAC2 TRMT10C IKZF2 TRIM21 NOP2 DDX18 RPL3L NAP1L1 NHP2 PRDX2 DNAJA2 RTRAF NDUFA7 PSPC1 ATAD3A HP1BP3 PFKL FLNA H4C1 RPL23A PCNP GMPPB SART3 RPA3 CRIPT NUDT5 RCN2 ATXN2L SARNP HSD17B10 CGGBP1 ZNF346 MYL12A ETF1 AFG2A RPS29 PRKDC RNH1 HNRNPUL2 ZC3HAV1 PPP6C ALDH18A1 EIF2S2 LSM4 PSMD1 RPL34 MANF STIP1 IMPDH2

Column: 41467_2025_62099_MOESM4_ESM.xlsx-Lenalidomide-Gene_Symbol
Genes (1154): MYL6B CCT8 FLG LCK CALU RPS23 APEX1 CCDC124 GAR1 DSG1 RCC2 BZW1 HDGF RB1 NDUFA8 HNRNPD MED20 DRG1 CAPN1 NDUFA9 TOP1 H4C1 NUFIP2 VIM NSMCE3 USP11 NIP7 H2AX RPL36A CDC40 RPL4 RCC1 GMPPA YARS1 PSMC2 PRDX2 HINT1 DDX23 SMARCA5 SSB CIAPIN1 HMGB2 CPNE3 MAGOH BCLAF1 CNOT9 GRWD1 SART3 SF1 AGPS GTF2F1 PRPS1 CHAF1B RPIA SMC4 NUP37 TCF7 ADAR EIF4A3 LLPH GRSF1 RPP30 HSPA14 ATP5F1A RPL10 EIF3A FDFT1 RPS4Y1 RRS1 CAPZA2 TRIM25 SDHA MRPS27 MYH9 HSPH1 PSIP1 MRPS26 RAC2 AASDHPPT DECR1 SARNP PHF6 GMPS SRP14 MTDH SRPK1 MCM4 CPSF7 HSP90AA1 BUD31 NMT1 SRP9 LRRC47 MRPS31 G3BP2 HNRNPM IKZF1 MAPK1 MRPL55 EPRS1 EEF1D RAP1B PKM SEPTIN7 AHCY CRIPT NONO PPIL1 OLA1 AIFM1 RBM8A EXOSC2 IK DARS1 H2BC4 EBNA1BP2 NUMA1 DNAJC10 SF3B1 IGF2BP3 MRPS12 SAFB2 MTA2 SLC3A2 MRPL14 SMARCC1 EIF4A1 TUBG1 LRRFIP2 CCT7 G6PD RFC5 FASN LIMA1 HNRNPCL3 NAP1L4 SKP1 SRSF6 WIPF1 FMNL1 TAGLN2 NAA50 YBX3 EIF3CL CTPS1 VAV1 TRA2B ARHGDIB KDM1A CSTF3 PHB2 RFC2 SCCPDH HSPA1A HP1BP3 THRAP3 HSPA6 DDX50 RACK1 PSMD12 SYNCRIP NME1 RANGAP1 PPP1R10 PNP CLTA RPS7 FEN1 ZNF22 PFDN2 PHF5A WAS CLTC ABCF2 LARP4 CDK6 CDC37 NIPSNAP1 DDX47 ENO1 CSTB DDX3X POLR2B SFPQ DNAJC2 RAP1GDS1 CDK1 PSMD9 EIF5B CSDE1 ACIN1 SLBP MYB ANXA1 PUF60 JPT1 PSMD10 CKAP5 ALDOA THYN1 ASCC1 PSMG1 SKIC8 FAM162A PCNP PSMA3 PPP6C SUB1 IGBP1 SMARCA1 DHX33 PA2G4 ELOB DHX15 LSM4 RFC3 PAFAH1B1 ANP32A RPS24 DHPS FYB1 PSMD2 HSPA8 PAM16 PSMD3 RPL7A STMN1 MRPS23 EMD ENY2 DNAJA3 NUP50 CBFB YBX1 RPL31 DDX1 DDX39A TKT MYL6 RPL17 USP10 TUFM CTSD HNRNPDL MRPS18B LCP1 EXOSC1 PNO1 STRAP NUP93 MYL4 DUT EIF2A MDH2 VAT1 EXOSC6 EXOSC9 GNAI3 RAE1 MSI2 NUBP2 ERGIC1 RPL5 GOT2 STIP1 HMGB1 DDX5 ETF1 SIVA1 ZFP91 PRPF8 GTF2I RPS12 FARSB RUNX1 FBL RPL14 PRKDC TRIM28 PSMC6 MAP7D3 PIN4 LAP3 PFDN6 CIRBP MCM2 MAPRE1 DDX52 RTRAF RUVBL2 IPO7 FRG1 THOC3 PSMC4 CDC45 DKC1 EMG1 PPT1 GSK3B MTA1 PSMB5 WDR5 RBM14 CCT3 LANCL1 PSME1 AIP TRA2A DAZAP1 KHDRBS1 IDH3A PDS5B SF3B5 SNU13 NUSAP1 HNRNPK NSUN2 PFKM GTF2B PSMD1 THOC6 NOP2 RPSA MDH1 QARS1 AP2A1 HNRNPU CHD4 G3BP1 RPN1 SEPTIN6 YWHAQ VCP DHX9 CAND1 N4BP2 SEPTIN2 HSPA5 SMC2 RPL35A WTAP GPS1 NUDT5 SLC25A4 HMGCS1 WBP11 MTHFD1L TRIR EIF2B3 VPS35 MTREX SEC23B PPP1CC EIF2S1 SDHB COPS3 JUP GARS1 COX5B GFPT1 HSPE1 TMPO MRPL17 EFTUD2 EIF5A SNRNP70 NDUFV1 SMC3 SERF2 NOLC1 RPS11 MRTO4 HBS1L SQOR H1-5 ANXA2 EIF4E2 ACTG1 MAD2L1 GTPBP1 NAP1L1 PSMD7 NUP153 HARS2 RCN2 MORF4L1 MYL12A GSPT1 MCM5 HADHB ZNF207 FLNA CYCS ASS1 SAP18 LYAR NHP2 HNRNPA1L2 HYOU1 DDX39B AHSA1 PPP1CB MAP4 DDA1 UBA2 GMDS DCXR TUBB2A ACAD9 SSBP1 WIZ ST13 XRCC6 LARP4B CLPB GFM1 DCTN2 RPLP0 TPM4 LMNB1 SNRPD2 RBM3 DDX6 CPSF6 PRMT1 CNOT1 TAF15 U2SURP DNM2 FOCAD ARCN1 CLIC1 ADSL UBA1 PGAM1 SPTBN1 SH3BGRL WDR48 PYCR2 RAB35 NOP14 SRPRB SUCLG1 EXOSC5 MRPL16 ECH1 FBLL1 SMNDC1 DHCR24 DYNC1I2 PAK2 PWP1 AKR1B1 SRSF3 CDK2 HNRNPH3 EEF1G DDX17 PPIB IPO5 PLEKHA2 GAPDH CDK5 BAG2 ACTL6A EVL RING1 NDUFA7 RPA3 PSMB9 PSMB2 HCFC1 SRM SF3A2 FMC1 SMARCE1 PRKRA MCM6 ANP32B DLST HNRNPR SAE1 RO60 RANBP1 MTHFD1 ATP5F1B LARS1 CALR XPO5 CCT6A NACA ILF3 NAT10 POTEE UCK2 RNPS1 PRKCSH TPD52L2 PHGDH RPL10A DNAJC8 RPS17 PDIA4 SLC25A5 ATXN2L DNAJC9 VARS1 LRPPRC CCT4 NDUFS1 YWHAZ TFRC SAFB PCMT1 DERPC RPL18 RPL7 PRPH GNB2 SEH1L PRRC2A GMPPB RNF2 RPL32 SNRPD1 VASP RPL9 LDHB VPS4B PYM1 PBK MACROH2A1 CTBP1 CLTCL1 TUBA1A GID8 RPL23 MCM3 EIF3B FKBP4 RPS21 TUBB1 U2AF1 TUBA1C EIF4G2 HK2 PSMA2 RPL19 RPS27L TARS1 PCBP2 TUBB KARS1 LRRC59 SH2D1A SRSF1 PRPS2 PNN H1-3 RPL21 PDAP1 DIMT1 CASP14 SRSF5 RBM22 GSTP1 ACSL4 PRPF31 NSF DDX24 CHLSN COPA PDHB SSRP1 DSTN RPL37A ZFR TPM3 EIF2B1 HSDL2 NUDT21 ACTN4 ERH HADHA RPS13 ATIC XRCC5 RPL34 CRKL APOL2 RPS4Y2 RPL13A TARDBP RPS15 SUPT16H PPM1A HSPA9 NOP56 CDC42 CCT5 MORF4L2 ATP5PD POLR2C PSMB8 MCMBP AP2B1 RPS3 EZR TAF4 CAPZA1 GNB1L HTATSF1 POLD1 LDHA HNRNPA0 DDX18 RPL11 PDS5A NUDC RPL26 SFN BYSL NOB1 RPL27 SEC61A1 USP39 ATP6V1B2 CSNK2B CBX3 TXNL1 P4HB UBXN1 SARS1 PSME3 RPS8 DNAJB1 ACLY TRIM21 RPS6 AP2M1 RPS14 PARP1 SLX9 EIF2S2 SF3B3 RNH1 RPL28 MAX RBMXL2 PFDN5 MYH10 PRMT5 SPTAN1 DSP GNL3 SET DPYSL2 YTHDF2 DDX41 FUS PGK1 HELLS RPS4X MAT2A HAT1 AIMP1 PDHA1 EIF3G MKI67 MRPS35 RPS26 CANX EIF5 USP5 TLN1 PNPT1 ERP44 ACSL3 RPS19 PRDX3 DYNLL2 TMOD3 DEK MRPL58 BDH1 ENSA EEF2 METAP2 HNRNPA1 RPL24 CSNK1A1 GPI CAT COPS4 THEMIS ARHGDIA ELOC CDKN2AIP PGD HNRNPH1 WDR82 NDUFV3 STAU1 GANAB FKBP5 CORO1A CSNK1A1L H2AZ2 CGGBP1 PSMD11 PRPF3 SF3B6 NDUFA10 CAPZB PCNA MRPS10 PCLAF DNAJA2 RAB11A DCAF7 PRDX4 EEF1E1 TPD52 TCP1 NPM3 TSLIG3B CC2D1A CS PSMA4 CNBP KRR1 POLR2E PFN1 PTBP3 LIG3 PPP2R2A ZBED3 ZAP70 HSP90B1 SEC13 FKBP3 RPL13 PLRG1 NDUFAF3 XRN2 NOL7 SND1 RPL36 RPLP2 RALY NDUFS2 HDAC2 NXF1 CCDC86 CRBN PSMB6 RPL35 DYNC1H1 EWSR1 NCOA5 RPL18A HPRT1 MRPL2 MCTS1 NOP16 GATAD2A PFKP ELAVL1 ARMC6 C8orf33 EIF4G1 RDX RPA1 DDX21 PABPC4 DDB1 ARPC4 ARGLU1 CDC5L H1-10 SNW1 UMPS IFI16 SNRPB HNRNPL HSD17B10 CSTF2T FUBP3 CPNE1 RAVER1 EIF3D DNAJC7 HNRNPUL1 COX6C POLDIP3 ATAD3A PRDX6 NRDC ANXA6 POTEJ XPO1 GLIPR2 TRMT10C RRP1B NIFK PSMA6 CSE1L PSMC1 RPS5 NOP10 SRSF7 NDUFAF2 EXOSC8 FLII RBMX SLTM PTMA MCM7 MSH6 RUVBL1 PSME2 HMGN5 HSPD1 CFAP20 RPS29 KIF2A VBP1 EED CTNNBL1 RPS20 RARS1 PEBP1 COPG1 PSMB7 PRPF6 NDUFS3 RRP9 PSPC1 RTF1 EIF4B KNOP1 PPIH MRGBP IARS1 LBR METAP1 RBM39 HNRNPF NTPCR GLYR1 ARPC1B FARSA DNAJA1 STK39 C11orf98 ACTR2 RTF2 PGAM5 DSC1 CAD WDR1 SHMT2 LMNB2 MRPS7 EIF1B NOSIP RPL3 RSL1D1 ADA HNRNPAB HNRNPUL2 SEPTIN9 MARS1 TRAPPC3 PDCD2 EIF4E ABCE1 RPRD1B NDUFA6 HDAC1 POLD3 RTCB EXOSC4 HRNR ATP6V1A MTHFD2 PHB1 PDLIM5 PTBP1 PRRC2C ZRANB2 TBL1XR1 SLIRP SETSIP SMARCC2 SRRM2 TSLIG2 USP7 TUBA3C NUB1 MSH2 PARK7 PPP2CB EIF1AY AFG2A PPM1B DDX46 COPB1 CPSF3 NOP58 RRM1 RFC4 VTA1 NASP CENPV ATP5F1C BANF1 TALDO1 MBD3 GART NUCLEOLIN RAB7A ME2 CFL1 EIF3I SMU1 COPB2 IDH3B CHTOP EEF1A2 PSMC5 OXSR1 FABP5 SUCLA2 IDH2 TOP2B WDR18 ARF4 PSMB1 RPL3L YWHAG RBBP4 PABPC1 CCAR2 MATR3 EIF6 HMGB3 PPP1CA CDC73 RBBP7 RPL15 UPF1 PDIA3 ALDH18A1 GRB2 CAP1 RBM27 KHSRP FAM120A ARPC2 LASP1 MARK2 PPA2 RPL6 SRSF9 VRK1 CPSF1 LSM8 SRRT ACTR1A KPNA2 RPL23A ACTR3 SRP54 PCBP1 C1QBP CACYBP UCHL5 GRAP2 CLPX TUBGCP2 CSNK2A3 EEF1B2 TSLIG3A PELO EML4 TCERG1 YWHAE ACYP1 SART1 CAPRIN1 PBDC1 RPS25 EIF3H EIF2AK2 SLC25A6 TIMM44 EXOSC10 SRP72 SF3B2 RBM17 ARPC5 PDIA6 DHX36 TPX2 LSM6 SNRPA1 VDAC1 EXOSC7 SRP68 RPS18 COPE GLUD2 PSMA7 PSMA5 HSP90AB1 PSMC3 RPS3A API5 RBM4 PYCR1 YWHAB CSTA EIF3F STRBP CCT2 CNP COPG2 RPL27A MSN MRPL11 HNRNPA2B1 PSMD8 ATP5PO EIF2S3 EIF3E GDI2 PPA1 PSMD4 SERBP1 CHCHD3 IKZF2 WDR11 HSPA1L RPS15A ILF2 NUP155 RCN1 GNAI2 ZNF346 RPS9 SF3A1 MCRIP1 MBNL1 EIF4H RBM10 HNRNPC MYO1G ALYREF RALA ADRM1 AP1B1 PABPN1 RPL38 SNRPB2 CALM2 CDV3 PPP2R1A PAICS PSMD6 PINX1 CUTC KPNA1 DNAJB6 COX4I1 VPS4A HSD17B4 IKZF3 RPL8 RBM15 SYNJ2 TFAM ARHGEF2 RPS10 WDR74 TRIP13 RPS28 ABCF1 ARG1 STOML2 GALK1 RPS16 UHRF1 TIMM50 RBM34 TCEA1 SNRNP200 PRPF4 NDUFS6 TOMM34 PPM1G SNRPA RPL12 RBBP5 COXFA4 HNRNPA3 DLD HADH WDR77 POLR2H RPL30 RPS2 RPF2 MRPS28 SMC1A DNAJB11 PSMA1 NPM1 RAN TCOF1 ANXA5 MANF IMPDH2 CTBP2 ECHDC1 HSPA4 STAT3 IQGAP1 MYO1B HSPBP1 SNRPD3 SNRNP40 NUP98 FUBP1 ARPC3 PRPF19 PFKL SLC25A3 U2AF2 ZC3HAV1 RBM28 HNRNPH2 TUBB4A BUB3 EDF1 TPI1 PATZ1 RPL22 NARS1 TRMT112 KPNB1 H3-7 GSR CD2AP

Column: 41467_2025_62099_MOESM4_ESM.xlsx-Thalidomide-Gene_Symbol
Genes (1031): RNPS1 LMNB1 TARDBP MCMBP TUBGCP2 PDHB ZNF22 NDUFA8 SRSF9 MYL6B RTCB PSME1 VARS1 PSMC6 PKM SNRNP40 NIPSNAP1 SNRPD1 PSMD7 PGD POLR2B FUS CDKN2AIP STRAP EIF4A1 PNN PSMD2 EMG1 COPE DNAJB6 POLDIP3 CACYBP NDUFA6 EIF2S1 HSP90AA1 EZR U2AF1 MCM2 DDX41 DDX1 PRPH CAP1 AHSA1 RB1 PSMA6 HDGF MAGOH CRBN ABCE1 EBNA1BP2 SNRPB PDLIM5 SARNP HCFC1 CAPZA2 TUBG1 DDX6 MCM3 ATXN2L G6PD EIF4E TPM3 HNRNPUL2 SARS1 GANAB PSMA5 PDCD2 RAVER1 RPS2 DDX50 NDUFAF2 RPLP2 CAPRIN1 POLR2E EML4 ATP5F1A SRSF6 YWHAB PDS5A DNAJA2 CRIPT RPL28 ZNF207 EXOSC6 HNRNPH3 PPM1G AASDHPPT HMGB3 NHP2 RPL21 PSMC4 KPNB1 CLPB SPTAN1 MRPS23 TSLIG2 RBM34 XRCC6 PDHA1 SRSF1 CS DHX33 DDX46 AGPS RPL38 SKIC8 MRPS35 HADH PA2G4 IKZF1 DRG1 KIF2A TCP1 SPTBN1 NUDT21 COX5B MPHOSPH6 MYH10 CCDC124 HMGN5 MED20 CCT7 RPL4 NUP155 TKT TPI1 PRMT5 KRR1 KPNA2 PWP1 SNRPA CHLSN MTHFD1L PPP1CA EPRS1 NDUFA7 DNAJC9 GPS1 IFI16 NARS1 ECH1 TUFM ATP5PO CAPZB PTMA NDUFS3 ACTL6A LSM6 NDUFS1 WDR74 HNRNPD TFAM HSPA9 ARHGDIA JPT1 PSMB9 SMARCA5 TIMM50 ARHGDIB PFKP CDK6 MRPL14 C1QBP EXOSC9 STRBP FBL DKC1 HYOU1 EEF2 AIFM1 NMT1 SNRNP70 RPS21 RPL35 RPS4Y1 DNAJC2 RPIA PSMD4 HNRNPC F5 YBX1 MCM4 RPL18 MSH6 UBA1 NASP HSPE1 COPG1 ARCN1 CAND1 TRIP13 VDAC1 RPL23A CPSF3 HTATSF1 SLC25A3 SART1 PLRG1 ADA RBM22 ZRANB2 PSMA4 APOL2 DNAJC10 RPS6 TCOF1 EIF4G2 PCNP HMGB2 LARP4 HSPA14 MAPRE1 HDAC1 RPL26 PSMB6 HNRNPDL PITPNB PDIA6 NPM1 SRSF7 DHX9 PPM1B RPL11 CPSF1 SKP1 PSME3 TPD52 CALR ADAR EXOSC2 EHMT1 PSMB2 HCLS1 SNRPD2 IKZF2 RBM14 UBE2V2 MAP4 CHD4 SRP72 NOP56 APEX1 MYH9 IK HNRNPR NUDC DYNC1I2 TUBA3C ARF4 NSUN2 CDC73 RBM10 EWSR1 SLTM EXOSC1 ZFP91 NOP2 ARPC2 GTF2B GLO1 KHSRP NOLC1 OLA1 ILF2 RFC3 RAD23B GLIPR2 TOMM34 LRRFIP2 GTF2I EIF4E2 FKBP5 MRPL58 N4BP2 KNOP1 NUP93 XRN2 MAD2L1 TUBA1A HSD17B10 DBI RPL12 WDR82 RPL5 SELENOH RPS10 MYO1G DCXR CAT AHCY GRWD1 WIPF1 H1-5 HNRNPAB RPL7 GMPS PCBP2 MRTO4 PPIH PFN1 RCN1 MSH2 RPS28 CANX CSTA GFPT1 SFPQ MCM7 GNAI3 LRRC47 ATP5F1C RBM15 MRPL19 EHMT2 EDF1 RPL35A MRPS28 LDHA PGAM5 BYSL METAP1 RPS20 PARP1 PELO SF3B5 RNF2 NDUFV1 XPO5 NAP1L4 FAM162A API5 MRPS12 PTBP1 SSB ERP44 SAP18 IARS1 ATP6V1B2 POLD3 EIF4A3 SRPK1 PRPF8 HPRT1 HNRNPH1 TUBB4A BANF1 FKBP4 SLX9 RPS27L G3BP1 PSMD8 EEF1D PDIA3 COPA SLC25A6 HNRNPA1L2 NOP58 MZB1 RPL3 RALY IPO7 USP5 MRPL1 RPL14 GMPPB CASP14 RRP9 PRMT1 CSDE1 RPL13 PSIP1 LIG3 ANP32B MORF4L2 MACROH2A1 C11orf98 HNRNPK RBMXL2 VPS4A CBFB EIF4G1 HELLS ACSL3 FRG1 UCK2 ELOB VAV1 RRM1 DNAJC7 SMNDC1 MBNL1 PPP2R1A HSD17B4 MORF4L1 ENSA RAC2 PSMC2 RPL30 CAPZA1 POLR2C EFTUD2 TUBB1 NDUFA9 STAT3 HAT1 VCP EIF3G PSMC5 RTRAF MAT2A STAU1 KARS1 PPP1CB RPS19 IDH3A HNRNPA2B1 PSMC1 CHTOP PCNA CORO1A HSDL2 VBP1 GID8 POLD1 PSMD6 NIFK PRDX6 CCT3 GRB2 SCCPDH FLNA VIM CSTB PCMT1 CSE1L CFAP20 THOC3 GAR1 TUBB2A RPL10 HNRNPL PSMB1 CDC5L FMC1 DCTN2 CPNE1 ACTR1A HNRNPUL1 FUBP1 RPS8 SND1 MCM6 USP7 XPO1 HSP90AB1 ANP32A RPL10A HSP90B1 WDR1 DEK LSM8 RPL37A TRA2B DNAJA1 HSPBP1 GSTP1 SRP14 MRPS26 DDX52 MTHFD2 RTF1 NDUFS6 ENY2 SUCLA2 HNRNPA0 CNBP PPIB TRIR NSF IGF2BP3 MDH1 TSLIG3B PHB2 SRRM2 PSMD11 MKI67 TIMM44 CCT5 H2BC4 ANXA1 RPL36 UBAP2L MANF FBLL1 RNH1 GATAD2A RPS16 IKZF3 SRP68 NONO CUTC RPS24 LRRC59 RPL18A AKR1B1 VPS35 PRKRA BUB3 RPL24 CTSD HNRNPU MTDH RPS7 THRAP3 PRPS2 DNAJA3 MAX CCT4 SEPTIN6 VPS4B PSMA1 TRIM25 ME2 NUBP2 YWHAG SNRPG NUSAP1 STMN1 COPS4 CTBP2 SEH1L SETSIP RPL3L MRPL11 DERPC RBM8A EEF1A2 PPIL1 DAZAP1 CALU RACK1 RAB35 SIVA1 HSPA5 SMARCD1 NDUFAF3 GRAP2 MCRIP1 DYNLL2 SYNJ2 WBP11 SH2D1A EEF1B2 MBD3 ALYREF ABCF1 CSNK2B VAT1 RBM28 ACAD9 YTHDF2 DDX18 PARK7 RPS3 RSL1D1 FYB1 RPL17 WAS BAG2 G3BP2 PPP2R2A PFKL MAPK1 C8orf33 ETF1 RPL7A MRPS10 RPA3 TBL1XR1 ACSL4 EXOSC10 P4HB CCT2 TMOD3 HNRNPA1 GART ZAP70 SDHA RPS15A NACA PRKDC JUP RPP30 FMNL1 VRK1 NOP10 COXFA4 SF3B6 MRGBP PRDX2 H1-3 PCLAF ASS1 ATAD3A TCF7 MYB FABP5 HDAC2 SMU1 UBA2 COX6C GAPDH WDR48 NDUFV3 UPF1 RPS29 DIMT1 EXOSC8 THEMIS PDCD10 MTREX EVL PINX1 RPL9 NUCLEOLIN RRP1B SSRP1 HSPA6 PHGDH RPS25 USP39 CTNNBL1 RPL23 NRDC GSPT1 STK39 RDX RPL6 HNRNPM LLPH UHRF1 DHX15 PSMD9 PSMC3 SRP54 ADSL PPP1R10 GNB1L RPSA RPL34 SDHB DDX39B AFG2A EIF2S3 DDX21 EIF4B RUVBL2 RPL8 RTF2 DHCR24 POTEJ PSPC1 HADHB PSMD1 CWC15 HSPH1 SF3B1 RAB7A RPS12 RBM4 ERGIC1 ZFR RO60 TOP1 SLBP EIF5A RCC2 MTHFD1 SEC13 SET MSN CIRBP CAPN1 PRPF4 HRNR STIP1 SMARCB1 NPM3 ZBED3 RBMX EIF3D ACLY CNP MYH14 RPS26 NUP153 RBM39 DUT RPS23 PPP6C FUBP3 MARS1 PSMA7 MYL6 ERH PSMA2 ACTR3 PAM16 RPLP0 NDUFA10 DDA1 COPB1 RPS13 PCBP1 EIF2A GTF2F1 HSPA8 HSPD1 CDK5 PABPC1 ALDH18A1 LARS1 RFC5 PDAP1 TPX2 FDFT1 DSP CUL5 EIF3B SHMT2 COPB2 CHCHD3 YARS1 CCAR2 LAP3 TUBA1C CBX3 LMNB2 SUPT16H TYMS CNOT9 MSI2 NUP50 PSMG1 PFDN2 RPL27A EIF4H SLIRP RUNX1 RPS5 SLC25A4 PHB1 MCTS1 CALM2 ILF3 RPS15 CAD SNRPB2 RPL32 IDH3B H2AZ2 RUVBL1 SNRNP200 SERF2 DSC1 SRPRB TRIM28 CHAF1B PRDX3 GALK1 SF1 MDH2 VPS26A MCM5 NXF1 RPL13A RAE1 H1-10 RCC1 HNRNPF NAT10 IQGAP1 HNRNPCL3 SUCLG1 PDS5B ANXA6 RPS9 SMARCE1 CPSF7 CLTC ARPC4 SF3B3 MTA2 KDM1A STOML2 SYNCRIP PRPS1 CFL1 PABPN1 SUB1 ENO1 HNRNPA3 ZNF346 NUP98 SMARCC2 BCLAF1 SNRPD3 RARS1 HSPA1A ANXA5 EED CSNK2A3 EEF1G GFM1 H4C1 EIF6 PRPF3 SNRPA1 TCEA1 YWHAZ PBDC1 TRMT112 LASP1 SEPTIN7 TRMT10C RAP1GDS1 UBXN1 NOP16 IMPDH2 ECHDC1 ARPC1B PRPF19 HSPA4 PATZ1 BUD31 HP1BP3 WDR5 SRSF3 RFC4 FKBP3 TFRC NTPCR DLD SEPTIN9 RCN2 SNW1 MRPS7 SRM SART3 PDIA4 RBM17 ELAVL1 SF3B2 DARS1 CTPS1 RPS17 HARS2 DNMT1 NUMA1 CCT6A RANBP1 TAF15 EIF5B YBX3 DDX5 RAN FEN1 PSME2 GLUD2 LCP1 RFC2 FARSA RPS11 NOP14 ATP5F1B PRDX4 TCERG1 CTBP1 CDV3 ACTG1 MRPL16 PPIL4 RPL15 PGAM1 RPL19 POTEE CDK1 DDX39A RPL31 EXOSC7 PLEKHA2 PPA1 FARSB CCT8 TUBB PIN4 EIF3E WIZ SF3A1 PAICS PHF6 ARPC3 PSMD3 PFKM KHDRBS1 UMPS DNAJC8 ABCF2 NUB1 EIF3I TPM4 DDX17 RAB11A MYL4 PHF5A RPL22 EEF1E1 PYM1 SLC25A5 RBBP4 DDX3X PRPF6 ZC3HAV1 SERBP1 H3-7 LSM4 NME1 SMC2 LDHB FASN NDUFS2 LCK HSPA1L RANGAP1 CCDC86 PABPC4 PBK GNAI2 CDC45 RPS18 COX4I1 MYL12A HNRNPH2 RPL36A SMC4 DDX23 H2AX IDH2 RBIS GLYR1 HADHA RPS3A SLC3A2 WDR77 DDX47 RPS4X PDCL3 ACIN1 U2AF2 DNAJB1 CGGBP1 FAM120A UCHL5 RPS14 SAE1 COPG2 PSMA3 RPF2 SRP9 TRIM21 MATR3 SH3BGRL RPL27 EIF2B1 PAFAH1B1 DLST DECR1 DYNC1H1 TARS1 TMPO EIF3H ARGLU1 DDB1 SMC3 RBBP7 PYCR2 RBM3 CLPX ELOC TPD52L2 YWHAQ PGK1 EIF2S2 SFN NUP37 ARPC5 AIP RPS4Y2 ACTR2 ALDOA SSBP1 MAP7D3 ARPP19 DDX24 ARHGEF2 IGBP1 SF3A2 GDI1 DPYSL2 PPT1 NOL7 PRRC2C PEBP1 HK2 NSMCE3 PRKCSH LRPPRC EXOSC4 NAA50 ACTN4 DSG1 SMC1A ACADM SNU13 GDI2 XRCC5 DNAJB11 YWHAE PPP2CB NAP1L1 PUF60

Column: 41467_2025_62099_MOESM5_ESM.xlsx-ALV-03-112-01-Gene_Symbol
Genes (1289): POLR3A RBM22 DDX1 PRDX3 RBM28 NOL11 RPL18 PDIA6 AHCY SRSF7 CRIPT PDAP1 P4HB LDHB ALDH16A1 GTF2F1 ELOC UQCRC2 PRRC2C LDHA PSMD14 CMBL PDK3 SMG8 DDX28 RPS29 RPL32 FYTTD1 MRPS31 RPL17 DARS2 LIG3 MCM2 RPL15 FMC1 MSN PFKL GIT1 GGH ALDOA XRCC5 RPL12 ACTG1 SLC25A4 LARP4 CPSF1 DHX9 CAPZA2 ACIN1 SAP30BP ETFA EEF1D PCNA MYEF2 WDR82 RPS26 COPB2 RCC2 BRAP EIF4G2 NOLC1 FAM162A PSMC6 LMNA PARK7 MORF4L1 EZR GNE MAP4K5 EIF2B3 GPATCH4 HABP4 VCP GATAD2A HSD17B4 ATP5F1B CCNK TLE5 EIF2B2 RPL38 EIF3CL POTEE ZWILCH PNP WDR77 CSE1L SRP54 ACTR10 NDUFAF2 POLR2E MYBBP1A U2AF1 SART3 RRP7A RPS13 DNAJC8 SRSF6 RPLP0 RAB3GAP1 MARCKS RBM15 SLAIN2 BCHE RPS6 DCXR SAPCD2 CCDC59 YTHDF2 ASL SUGP1 POLDIP2 NUMA1 NT5DC2 DERA IPO5 DNAJB4 PRDX4 SPAST AP3B1 EXOSC3 TRMT10C H3-7 SALL4 RBM10 EED SMC3 IKZF2 MTA1 RDX DRG1 ZW10 PRMT5 DDX49 CSNK1E HSPE1 ZNF512 FLII PPA2 DDX21 ATP5F1C THOC7 DNAJA3 STEEP1 MRPS15 ASCC3 STAG1 RO60 CTNND1 MNAT1 SLC4A1AP EXOSC2 H1-0 MAD2L1 SKIC2 ISYNA1 ZFR HDAC2 DCX SEPTIN8 YARS2 BUB3 SMC1A RPS3 DYNC1I2 FXR1 H2AX CLPX G3BP2 PPIH RBM14 ATXN2L CACYBP CCT5 G3BP1 PRPF38B PNPT1 UBAP2L XRCC4 PPP6C HSPA4 PRRC2A NME1 HSPD1 GNL3 NUDT21 DIS3 MRPS23 CLPB CPNE8 KLHL9 GAR1 SMG9 KPNA6 EIF2B4 MYL6 FAU PPP1CB CALD1 PAXX ZMYM2 POLR2C EIF3E DDX3X CTNNA1 HSPA4L PELO CRKL HSPA1A HADHB DDX19B NASP MAB21L1 AARSD1 MRPL11 EDF1 RPL6 NAA50 DBH PPP1CC LRCH2 IGBP1 CDC27 MTPAP MRPS27 TPI1 HDGF ACADM RPS14 LARS1 PRPS1 SMCHD1 NDUFS2 AGO2 EIF4A3 PHC2 REXO4 SRRM2 THOC1 SEC13 MYO1B HNRNPUL1 FSD1 CRYBG3 PAK1IP1 ASCC1 NPM1 TSLIG3A LRRFIP1 NDUFA5 COPB1 BAIAP2 HNRNPA3 RFC2 VPS26A MKI67 PDHB PA2G4 PCNP RCL1 MED20 PRPF6 IKZF4 ERCC2 CFL1 TRMT6 DPYSL2 NELFB PKM NAP1L1 CALU PSMC4 CSNK2A3 CSNK1A1 PSMC3 CUL2 CARD9 SRP19 GIT2 DKC1 NBN LMNB1 HPRT1 RPL28 UTP4 INTS13 TACC2 TARDBP HSPBP1 MED15 HADHA RBBP4 DHX35 TUBA1C PSMD11 PNN UCHL1 EEF1B2 HSP90B1 WTAP RBM34 USP39 EIF3H GSK3B RBMXL2 CHAMP1 POP4 TPP2 CNN3 ZNF664 RPL7 HNRNPM NUP88 TAF4 PPP1CA CS PPIL4 GTF3C4 FH EDC3 MRPS9 DNAJC10 PFKM RPL23 FARSA ZNF146 CCT3 UBR2 SNRPD3 APEX1 RPN1 MCM5 HNRNPUL2 MDN1 RPL21 RPL36A ATXN2 NDUFA8 TPM1 KDM4C DOCK7 RPS19 STRBP RFC3 EMG1 PTBP1 RPF2 COPG1 RAD50 ACTR2 MANF CBX3 CD2BP2 PEBP1 SMARCD2 HP1BP3 ALDH3A2 ENY2 TBC1D5 HSPB1 PATZ1 RTL1 TARS1 MRPS12 HNRNPD SF3A1 VWA8 ALKBH5 FUS PRPH TOP1 TIMM13 YWHAE SNRPD1 SYNCRIP NEDD1 NOP16 PSMA5 LONP2 TPD52L2 RPS27L RPSA DCLK1 SSBP1 RSRC1 PHGDH MYL12A GPHN RPS11 GSTP1 ASCC2 NOP58 KARS1 CNOT10 ABHD10 AP2A2 SPTBN1 PRKDC AP1B1 TXNRD1 FBL HMGB2 RPS7 AFG2A DSP MCTS1 YWHAQ GPS1 NUP35 KDM1A SNRPD2 MSI2 POLDIP3 EIF3M MRPL37 HIP1 PRDX2 RPL18A INSM2 KPNA2 SMC2 KLC2 SNRPG USP7 DCTN6 SF3B4 RPS23 ENAH LMNB2 DHX38 DDX5 SMARCC2 MTHFD1L PSMD2 SYN1 FCF1 PDIA4 DNAJB6 PSMD10 SMARCC1 SAE1 TRIM21 EIF2AK2 ERAL1 CNOT9 MRPL14 ACTR1A TUBG1 DDX6 TXNL1 CSDE1 RPS19BP1 KHSRP PFDN2 ME2 GRN KIF5B PAAF1 RPL10 PSMB1 UGGT2 AKIRIN2 PHF5A PSMA2 DNAJA1 TUBB6 C1QBP CAND1 YARS1 RAE1 HNRNPK HSPA1L PSMC1 NDUFS1 CCDC134 RPL27 CEBPZ TFAM ATP5PD HNRNPA2B1 PDIA3 SNRNP40 RBMX RBM25 EIF2B1 ARHGDIA IPO9 TUBB4A GTF2B VRK1 STRAP POLR2H ARF4 NDUFS5 BAG2 SKIC3 ILF2 SF3B2 EML4 RNPS1 DCTN2 NSF COX4I1 DDX41 DSG1 MSH6 MORF4L2 MTREX RPS27 PDLIM7 PGAM5 PIN4 ALYREF PSMD12 PSMD7 PPM1G GLYR1 TSLIG3B NUP214 FRG1 P4HA1 U2SURP TFIP11 ANAPC1 PRPF19 ATP5F1A RSL1D1 EIF3D UBR1 RACK1 SMC4 TFB2M SCML2 RPL36 FBLL1 CKAP5 PPP4C RPL19 SRP14 MRPS28 DDX50 EIF2S1 CAPRIN1 SF3A2 EPRS1 SERF2 ACTR3 RRS1 GTF3C5 FEN1 RBM8A ARHGEF7 DNAJC9 DLST EIF4A1 NMT1 EIF2S2 PSMD8 PRPSAP1 CHD4 MLF2 EIF2S3 PSPC1 TRIR YWHAG QARS1 TOMM34 HNRNPR PYCR1 RPS2 CLTC IK CDKN2AIP DPYSL5 CCT4 RPL3 CCDC124 ILF3 RPL5 PSMD1 PSME4 HTATSF1 PCMTD1 SDHB RPS9 CAD PSMD13 GALC FARSB CKB HNRNPC RPL9 SLC25A13 PPP2R1A NARS1 KAT8 DNAJA2 VPS53 ESYT2 GSPT1 MFAP1 PAM16 GCN1 DARS1 MBD3 COLGALT1 PCMT1 ZRANB2 SMARCE1 RFC4 NUP93 EEF1G MTA2 ACADVL RPL8 POLR3C RPL11 PSMB2 EIF3F AP2A1 HSPA9 RBFOX2 STAG2 CDC73 C1orf35 RPL30 RPL10A DDX23 POLR3F GART SFPQ EXOSC10 RPP38 DYNC1H1 SRSF1 PYM1 RPL7L1 PDS5A CFAP20 RPP30 POLR3E SEPTIN7 SMARCA5 PPAT RPL24 GAPDH UPF1 PPIG GLUD1 RCC1 CYCS GOT2 ABCE1 HNRNPA1L2 MRPS25 UTP15 TFAP2A NIPSNAP1 CSNK1A1L RMDN1 PSMB5 KIF5C RP9 LANCL1 ALDH1B1 CCDC86 SRSF3 DNAJB1 CENPV AVEN SF3A3 ACACA CSNK2A2 NAP1L4 SNW1 ZNF207 TUBA1A PSME2 FUBP3 SELENOH PSMB3 RPL34 SACK1G PSME3 NUP153 ELAVL1 TFAP2B DNAJC3 PSIP1 GSS NUP188 MTHFD2 H4C1 UBTF HCFC1 RAD21 PAICS POTEJ AP3M1 ARL6IP4 MIS18A CDC5L WAC SERBP1 MRPS35 RPL37A RRP9 MAOA AP2M1 NHEJ1 TRIP13 FECH SND1 AIFM1 GTF2I FHL2 NOMO1 TUBB2A MCM6 HRNR EXOSC5 MRE11 SAMHD1 HK2 SPTAN1 SRFBP1 PDS5B MRPL9 RAF1 RBMXL1 MARS1 BUD31 TXLNA GAP43 CAP1 PHB1 MRPL12 MAGED2 PTPMT1 RPL35 NOSIP KPNB1 ATIC CDC23 GNB2 PAXBP1 SLC25A6 EIF3G GRWD1 MAP7D1 ELAVL2 HNRNPH3 RAB3GAP2 ZCCHC17 SHMT1 THOC3 PABPC4 CLTCL1 NUDC SEH1L PCBP1 TRUB2 SUCLG1 SFN PSMA1 NUP98 MAP2 ANAPC7 SRRT OXSM TCEA3 PTGES2 STMN1 GFPT1 PUF60 SKP1 RPL4 EIF1B UTP18 PLRG1 NUP62 USP14 RPS25 CMSS1 DDX47 PPIL2 ACAD9 SSRP1 CTSC SNRNP70 TCOF1 SEPTIN6 RBM4 SEPTIN11 POLR3B CDK1 FASN DEK CALR PSMB7 WIZ ACLY ZNF219 NUP155 NSRP1 MRPL43 SEPTIN3 ABCF1 CCT8 MCRIP1 TNPO1 WDR43 TSEN2 HSD17B10 WDR5 EEF1A2 PFKP RPL22 EIF2B5 PRPF3 RRP1B SMARCB1 DDA1 CSTF2T TRIM29 WDR7 RALY PPA1 MDH2 PSMB4 SARNP TUBB3 SRSF5 WDR74 PRSS3 VPS16 KNOP1 HTRA2 IWS1 H1-5 AIMP2 PSMA6 ERGIC1 HNRNPAB UBE3A GANAB TUBA3C SERPINH1 ZC3HAV1 MTA3 HNRNPCL3 FLNA COPE KIF22 SNX27 RPS3A RAB11A METAP1 RCN2 PSMA7 DIMT1 DYNC1LI1 ATP5PO PRDX6 PDHA1 CCT6A PSMB6 TBK1 WBP11 ALDH7A1 CAPZB CRBN CWC15 DHX30 RPLP2 UMPS SF3B1 DDX17 FBXO21 ETF1 LRPPRC TBL1XR1 AIMP1 PRMT1 KHDRBS1 IARS1 THOC6 CSNK1D TTC5 SNRPA EIF3B CNOT1 DCTN1 RTRAF DHX40 DCAF7 RFC5 ARPC4 EIF4G1 SAP30 SART1 CSNK2B VIM NLE1 PSMA3 CSTA COPA NDUFAF3 ACTN4 TUBB1 DNAJC7 SNRPB2 DNM1L COPZ1 ITIH3 PDK1 TSSC4 MRTO4 C3 RBM39 PPIB RAN PLBD2 SRP68 XRN2 GFM1 MYH9 NTPCR RPS16 PCBP2 EIF2A AURKB ATP1A1 FKBP4 EXOSC7 AGPS ALDH18A1 NOP2 TCF12 CUL1 TMPO PSMC5 DNM2 SRP9 MRRF RPL7A SLC25A5 TRMT112 RCN1 HNRNPF CNDP2 RBBP7 AP2B1 RPL26 SHMT2 SMU1 RPS15 PARP1 TRIM28 RPL35A VPS50 SRSF9 TUBB RPS20 ADNP CHAF1B PSMA4 HSPA2 VPS35 MRPS7 PSMD4 WAPL TLE4 CORO1C CTPS1 PSMG2 PPT1 SRPK1 GLO1 H1-3 POLR1A POLR3D MYCBP YWHAZ INTS14 RPS12 SEPTIN5 FBXW5 PRAME LRRC59 POLR1G HNRNPDL PRPSAP2 CHLSN NONO ARPC2 PHB2 GATAD2B GLUL API5 DECR1 TRIP4 FLNC BSG PGK1 PABPC1 EIF4E ACO2 CPSF7 ANAPC4 RAB7A VAT1 EIF6 RAVER1 MRPL16 NCBP2AS2 RBM7 RPL31 RARS1 XPO7 PSMD5 JUP GADD45GIP1 IGF2BP3 ZNF672 HDAC6 SKIC8 HNRNPL RPL3L MRPS16 EIF3J VPS29 FKBP3 ECD CHERP XRCC6 CWF19L1 CCT2 VASP PLOD1 NCBP1 SLIRP CCT7 ACOT7 SLC25A12 SARS1 TUBGCP2 POLR1E SF3B3 SF3B6 COXFA4 WDR83 LCP1 MCM3 GTF2F2 NCDN PNO1 NHP2 HNRNPA0 HNRNPU EIF4B ARHGEF6 HSPA8 NDUFA9 SRP72 NUP50 CCNH SEPTIN9 SF1 MRPS10 PYCR2 EWSR1 MARK2 ELAVL3 ERH UBE2NL STIP1 HSPA5 HDAC10 U2AF2 WDR48 H2AZ2 TCP11L1 ACAT1 TRAP1 POLR2B FOCAD NCOA5 PCMTD2 RNF2 INA ADRM1 WDR11 CPNE9 MAP4 DHX15 SRSF4 CDK7 GNAS PFN1 RPL23A CBX8 ADAR MCMBP SETSIP LUC7L3 PDE4C SSR4 TLE3 DERPC PRPS2 RPL27A HSP90AA1 SLC25A3 AAR2 NUCLEOLIN SMNDC1 HMGN5 PSMD6 TRA2B ARRB2 PGAM1 TCERG1 VARS1 RPL14 HSPH1 RANGAP1 WDR59 CAPZA1 MAP1B EEF2 PLD3 THOC5 RUVBL1 HSP90AB1 RPS4Y2 POLR1F FHL3 TBL3 VPS26B SEPTIN2 RBM17 FDFT1 CAAP1 MIOS DDX39B ARGLU1 TMA7 NOP10 NOP56 RCOR2 POP1 RPS15A SAP18 PAF1 KLC1 MRPL3 PRPF8 HNRNPA1 FNBP1L BASP1 ACTL6A CSTF3 BCLAF1 MCM7 MYL6B RPS4X CSTF1 ARCN1 NOP53 DYNLL2 PRPF4 TCP1 BCAS2 CTU1 ELOB SNRPF CHTOP SMARCD1 EIF3K MYH10 RPS10 CHCHD2 DAP3 SUPT16H HDAC1 SASS6 TIMM50 DCTN4 LIMA1 EFTUD2 CNP NAGLU MRPS18B ATP6V1B2 EAPP PSME1 DDX46 PDLIM5 UCHL5 TUFM GPI MATR3 NSA2 PPOX BANF1 NDUFS3 CTNNBL1 NBR1 MAP7D2 GLUD2 PSMD3 COPG2 ENO1 CSTF2 TCAF1 RPS24 RPS5 EIF4E2 HNRNPH1 HSPA6 THRAP3 RPS8 NDUFAF4 SNRPB DDB1 IGF2BP1 KIF2A TUBA4A RPS18 SSB RPS28 YBX1 NDUFA6 CTSB RUVBL2 CHCHD3 H1-10 CIRBP RPS17 PPHLN1 RPL13 LRRFIP2 POLR2A PBDC1 COG4 DDX39A MRPL19 TPX2 MAPRE1 SNU13 POLR1C AFDN ATP6V1A EIF3A PLOD3 CNOT7 SNRPA1 CKMT1A MDK FUBP1 ALKBH2 EXOC4 EEF1E1 PSMC2 NOL6 CNOT2 EIF3I H2BC4 GLS VPS51 REPIN1 ABCF2 SNRNP200 RTCB EIF3L SUB1 SNRPE HDLBP STAU1 ASS1 CLTA IMPDH2 PLG MCM4 CALM2 IDH2 RSU1 DENND1A MTHFD1
